Paper: PMC10991481
Gene lists read by software from the paper's tables and supplementary files (Rummagene). Names were converted to human gene symbols, whatever the organism studied; row order is not kept.

Column: 41398_2024_Article_2865.nxml-Table_3-Unnamed_7
Genes (7): BLNK CNTN6 DSCAM GRK5 JARID2 SCD5 TPD52

Column: 41398_2024_Article_2865.nxml-Table_4-Gene
Genes (20): ALK BANK1 BMPR1A CDH12 CNTNAP2 CNTNAP5 CPPED1 DSP FAT3 GRK5 HAS3 LRP1B NFIB NRG1 NRG3 NRXN1 PCDH9 ROBO2 RTN4 XKR4

Column: 41398_2024_2865_MOESM2_ESM.xlsx-Table1-Unnamed_7
Genes (38): ACTN1 ADAMTS5 ADARB2 ADGRV1 AIFM2 BANK1 BMPR1A CADPS2 CDH12 CDH19 CDH8 CNTNAP2 CNTNAP5 CTNNA3 DAB1 DSP FAT3 GC GNAO1 GRID2 HAS3 HLA-DMB LRP2 NDFIP1 NFIB PCDH15 PCDH9 PLPP3 RAB27A RASGRF2 ROBO2 RPS6KA2 SCN2A TAFA5 TMC6 TOX VDR WNT7A

Column: 41398_2024_2865_MOESM2_ESM.xlsx-Table2-Unnamed_7
Genes (21): ACTN4 AKT2 ALPL BAG3 CHST11 CPPED1 DOCK1 GM2A GRIK2 GRK5 IL1B LRP1B LSAMP MBP PLD3 RAP1GAP TNR TXNDC5 WWOX ZNF175 ZNF675

Column: 41398_2024_2865_MOESM2_ESM.xlsx-Table3-Unnamed_7
Genes (30): ALK AMPH ANGPT1 BLNK BMPR1B CADPS CPPED1 CR1L DCC DGKI ENTPD1 FAT3 FBXW8 GRK5 IFT122 ITGB1 LAMA1 LTBP1 NRAP NRXN1 PHLPP1 PRPF38A SACS TAB2 TLN2 TUT4 UNC13C UNC5C XKR4 ZFYVE9

Column: 41398_2024_2865_MOESM2_ESM.xlsx-Table4-Unnamed_7
Genes (56): AXL BANK1 BTRC CDH13 CLDN11 CLTA CTNNA3 CUBN DERL1 DOCK4 EPDR1 FAT4 FNDC3B IKBKB IKZF2 INPP5D INPPL1 ITGB1 LAMA2 LRP2 LSAMP MAP4K4 MAPK14 MARCHF8 MDC1 MRAP2 MTSS1 NFASC NRXN1 NTN1 OPCML PCDH15 PIK3C3 POLB PPP2R5C PTPRM PTPRU RAC2 RIMS1 ROBO2 SDK1 SHB SMURF1 SP100 SPOCK1 SRGN STK3 TAFA2 TSHR UBE2D2 UBE2E3 UBE3D VAV3 VDR WNK2 XYLT1

Column: 41398_2024_2865_MOESM2_ESM.xlsx-Table5-Unnamed_7
Genes (29): AKAP13 ALK CENPE CNTN6 CNTNAP2 DCHS1 DGKA ESR2 IGFN1 KALRN KANK1 LMO7 LRP1B LY86 MGST1 MSH3 NRG1 NTM OSMR PCDH9 PCSK5 PTK2B PTPRM PYM1 RTN4 S1PR3 SPTB THBS4 XKR4

Column: 41398_2024_2865_MOESM2_ESM.xlsx-Table6-Unnamed_7
Genes (13): ADAM12 CDH13 CDH20 CLSTN2 CNTN5 DGKB DSCAM IGSF11 NR3C1 NRG3 RTN4 TAFA1 XKR4

Column: 41398_2024_2865_MOESM2_ESM.xlsx-Table7-Unnamed_7
Genes (9): CLTA DGKH MAPK10 NRG3 NRP2 PARVA RIMS1 SCD5 SPI1

Column: 41398_2024_2865_MOESM2_ESM.xlsx-Table8-Unnamed_7
Genes (16): ADARB2 BTN3A2 CDH23 EXOC2 NCAM2 NOD1 NRG1 NRXN1 PAK5 PCDH9 PLCE1 PRKCQ PTPRM ROBO2 TPD52 XKR4

Column: 41398_2024_2865_MOESM2_ESM.xlsx-Table9-Unnamed_7
Genes (5): CDH12 JARID2 RARB THRB TPD52L1

Column: 41398_2024_2865_MOESM3_ESM.xlsx-Table1-Summary_of_ImmuneSet_genes_implicated_in_BP_phenotypes_in_ConLiGen
Genes (187): ACTN1 ACTN4 ADA ADAM12 ADAMTS5 ADARB2 AIFM2 AKAP13 AKT2 ALK ALPL AMPH ANGPT1 AXL BAG3 BANK1 BLNK BMPR1A BMPR1B BTN3A2 BTRC CADPS CADPS2 CDH12 CDH13 CDH19 CDH20 CDH23 CDH8 CENPE CHST11 CLDN11 CLSTN2 CLTA CNTN5 CNTN6 CNTNAP2 CNTNAP5 CPPED1 CR1L CTNNA3 CUBN DAB1 DCC DCHS1 DERL1 DGKA DGKB DGKH DGKI DOCK1 DOCK4 DSCAM DSP ENTPD1 EPDR1 ESR2 EXOC2 FAT3 FAT4 FBXL2 FBXW8 FNDC3B GC GM2A GNAO1 GRID2 GRIK2 GRK5 HAS3 HLA-DMB IFT122 IGFN1 IGSF11 IKBKB IKZF2 IL1B INPP5D INPPL1 ITGB1 JARID2 KALRN KANK1 LAMA1 LAMA2 LMO7 LRP1B LRP2 LSAMP LTBP1 LY86 MAP4K4 MAPK10 MAPK14 MARCHF8 MBP MDC1 MGST1 MRAP2 MSH3 MTSS1 NCAM2 NDFIP1 NFASC NFIB NOD1 NR3C1 NRAP NRG1 NRG3 NRP2 NRXN1 NTM NTN1 OPCML OSMR PAK5 PARVA PCDH15 PCDH9 PCSK5 PHLPP1 PIK3C3 PKIG PLCE1 PLD3 POLB PPP2R5C PRKCQ PRPF38A PTK2B PTPRM PTPRU PYM1 RAB27A RAC2 RAP1GAP RARB RASGRF2 RIMS1 ROBO2 RPS6KA2 RTN4 S1PR3 SACS SCD5 SCN2A SDK1 SHB SMURF1 SP100 SPI1 SPOCK1 SPTB SRGN STK3 TAB2 TAFA1 TAFA2 TAFA5 THBS4 THRB TLN2 TMC6 TNR TOX TPD52 TPD52L1 TSHR TUT4 TXNDC5 UBE2D2 UBE2E3 UBE3D UBP1 UNC13C UNC5C VAV3 VDR WNK2 WNT7A WWOX XKR4 XYLT1 ZFYVE9 ZNF175 ZNF675

Column: 41398_2024_2865_MOESM3_ESM.xlsx-Table10-Information_about_the_calculated_PGSs_and_p-values_obtained_for_the_association_with_BP_phenotypes
Genes (24): CCL20 CCL3 CCL4 CD40 CHI3L1 CSF1 CX3CL1 CXCL1 CXCL16 CXCL6 CXCL8 FAS IL18 IL27 IL6 IL6R LGALS3 RNASE3 TNFRSF10B TNFRSF1A TNFRSF1B TNFSF10 TNFSF11 TNFSF14
